Paper: PMC11947219
Source: Rummagene, which extracts columns of genes from supplementary tables. Genes are given as human symbols even where the study used another organism, and not in the table's order.

Column: 41467_2025_57586_MOESM4_ESM.xlsx-Receptorligand_pvals_fdr-cluster_1; 41467_2025_57586_MOESM4_ESM.xlsx-Receptorligand_metadata-source; 41467_2025_57586_MOESM4_ESM.xlsx-Receptorligand_means-cluster_1
Genes (412): ADCYAP1, ADGRE5, ADM, ADM2, AGT, ALCAM, AMH, ANGPT1, ANGPT2, ANGPT4, ANXA1, APLN, APOA1, APOB, AREG, ARTN, AVP, BAG6, BDNF, BMP2, BMP4, BMP5, BMP6, BMP7, BMP8A, BST2, BTC, C1QL1, C1QL2, C1QL3, C1QL4, CALCA, CALCB, CCK, CCL1, CCL11, CCL13, CCL14, CCL15, CCL16, CCL17, CCL18, CCL19, CCL2, CCL20, CCL21, CCL22, CCL23, CCL24, CCL25, CCL26, CCL27, CCL28, CCL3, CCL3L1, CCL4, CCL5, CCL7, CCL8, CD160, CD177, CD1D, CD200, CD200R1, CD209, CD274, CD320, CD34, CD40LG, CD48, CD52, CD58, CD70, CD72, CD80, CD8A, CD99, CEACAM5, CEACAM6, CEACAM8, CLCF1, CLEC2A, CLEC2B, CLEC2D, CNTN1, COL10A1, COL11A2, COL12A1, COL13A1, COL15A1, COL16A1, COL17A1, COL19A1, COL20A1, COL21A1, COL22A1, COL24A1, COL26A1, COL27A1, COL28A1, COL6A3, COL6A5, COL6A6, COL8A2, CORT, CRH, CRLF2, CSF1, CSF2, CSF3, CTSG, CX3CL1, CXCL1, CXCL10, CXCL11, CXCL12, CXCL13, CXCL14, CXCL2, CXCL3, CXCL5, CXCL6, CXCL8, CXCL9, DHH, DKK1, DKK2, DLK1, DLL1, DLL3, DLL4, DPP4, EDN1, EDN2, EDN3, EFNA1, EFNA2, EFNA3, EFNA4, EFNA5, EFNB1, EFNB2, EFNB3, EGF, EPGN, EPO, EPOR, EREG, FAS, FASLG, FGF1, FGF10, FGF17, FGF2, FGF20, FGF22, FGF4, FGF5, FGF7, FGF8, FGF9, FGFR3, FGL1, FLRT2, FLRT3, FLT3LG, FRZB, GAL, GAS6, GAST, GDF10, GDF11, GDF5, GDF6, GDF7, GDF9, GDNF, GH1, GHRL, GNRH1, GNRH2, GRP, HBEGF, HCRT, HDC, HGF, HHIP, HLA-A, HLA-B, HLA-C, HLA-E, HLA-F, HLA-G, IAPP, ICAM1, ICAM2, ICAM3, ICOSLG, IFNA5, IFNB1, IFNE, IFNG, IFNK, IFNL1, IGF1, IGF2, IGFL1, IGFL2, IGFL3, IHH, IL10, IL11, IL12A, IL12B, IL13, IL15, IL17C, IL18, IL19, IL1A, IL1B, IL1RAP, IL1RN, IL2, IL20, IL21, IL24, IL26, IL27, IL3, IL33, IL34, IL4, IL5, IL6, IL7, INHA, INHBB, INHBC, INHBE, INSL3, INSL5, JAG1, JAG2, JAM2, JAM3, KDR, KISS1, KITLG, KNG1, L1CAM, LAMA2, LAMA3, LAMC1, LEP, LGALS3, LGALS9, LHB, LIF, LRFN5, LRRC4B, LTA, LTB, MDK, MICA, MICB, MLN, MST1, MSTN, NCR3LG1, NECTIN2, NECTIN3, NELL2, NGF, NLGN1, NLGN2, NLGN3, NLGN4X, NMB, NMU, NODAL, NPFF, NPPA, NPY, NRG1, NRG2, NRG3, NRG4, NRTN, NTF3, NTN1, NTN4, NTS, OSM, OXT, PDCD1LG2, PDGFA, PDGFB, PDGFC, PDGFD, PECAM1, PENK, PF4, PGF, PI16, PLAUR, PMCH, PNOC, PODXL2, POMC, PPBP, PPY, PSPN, PTH, PTHLH, PTN, PYY, QRFP, RAET1E, RAET1G, RAET1L, RARRES2, RELN, RLN1, RLN2, RLN3, RSPO2, RSPO3, RSPO4, SAA1, SCT, SEMA3A, SEMA3C, SEMA3E, SEMA3F, SEMA5A, SEMA6D, SEMA7A, SFRP2, SFRP4, SFRP5, SHH, SLIT1, SLIT2, SLITRK1, SOSTDC1, SPP1, TAC1, TAC3, TAFA4, TAFA5, TF, TFRC, TGFA, TGFB1, TGFB2, TGFB3, TGFBR3, THBS1, THBS2, THPO, TNC, TNF, TNFRSF1A, TNFRSF1B, TNFRSF6B, TNFSF10, TNFSF11, TNFSF12, TNFSF13, TNFSF13B, TNFSF14, TNFSF15, TNFSF18, TNFSF4, TNFSF8, TNFSF9, TRH, TSLP, UCN, UCN2, ULBP1, ULBP2, ULBP3, VCAM1, VEGFA, VEGFB, VEGFC, VEGFD, VIP, VTN, VWF, WIF1, WNT1, WNT10A, WNT16, WNT2, WNT2B, WNT3, WNT3A, WNT4, WNT5A, WNT5B, WNT6, WNT7A, WNT7B, WNT8A, WNT8B, WNT9A, WNT9B, XCL1, XCL2

Column: 41467_2025_57586_MOESM4_ESM.xlsx-Receptorligand_pvals_fdr-Unnamed_1; 41467_2025_57586_MOESM4_ESM.xlsx-Receptorligand_metadata-target; 41467_2025_57586_MOESM4_ESM.xlsx-Receptorligand_means-Unnamed_1
Genes (347): ACKR1, ACKR2, ACKR3, ACKR4, ACVR1, ACVR1C, ACVR2A, ACVR2B, ADCYAP1R1, ADGRB3, ADGRG1, ADGRG6, ADGRL1, ADGRL2, ADGRL3, AGTR1, ALK, AMHR2, AMN, APLNR, APOBR, AVPR1A, AVPR2, AXL, BDKRB1, BDKRB2, BMPR1A, BMPR1B, BMPR2, CALCR, CALCRL, CCKBR, CCR1, CCR10, CCR2, CCR3, CCR4, CCR5, CCR6, CCR7, CCR8, CCR9, CCRL2, CD2, CD200, CD200R1, CD209, CD226, CD244, CD27, CD36, CD38, CD40, CD46, CD55, CD6, CD80, CD8A, CEACAM1, CEACAM5, CHL1, CLEC4M, CMKLR1, CNTFR, CRHR1, CRHR2, CRIPTO, CRLF2, CSF1R, CSF2, CSF3R, CX3CR1, CXCL12, CXCR1, CXCR2, CXCR3, CXCR4, CXCR5, DCC, DPP4, DSCAM, EDNRA, EDNRB, EGFR, EPHA1, EPHA2, EPHA3, EPHA4, EPHA5, EPHA7, EPHA8, EPHB1, EPHB2, EPHB3, EPHB4, EPHB6, EPO, EPOR, ERBB2, ERBB3, ERBB4, F2RL3, FAS, FASLG, FGF9, FGFR1, FGFR2, FGFR3, FGFR4, FLT1, FLT3, FLT4, FPR1, FPR2, FPR3, FZD10, FZD3, FZD4, FZD5, FZD6, FZD7, FZD9, GALR1, GALR2, GHR, GHRHR, GHSR, GNRHR, GP1BA, GPR39, GPR75, GRPR, HAVCR2, HCRTR1, HCRTR2, HHIP, HRH1, HRH2, HRH4, ICOS, IFNAR2, IFNG, IFNLR1, IGF1R, IGF2R, IGFLR1, IL10RB, IL11RA, IL12RB2, IL13, IL13RA2, IL17RE, IL18RAP, IL1R1, IL1R2, IL2, IL20RA, IL21R, IL22RA1, IL23R, IL27RA, IL2RB, IL2RG, IL33R, IL3RA, IL5RA, IL6, IL7R, ITGA1, ITGA10, ITGA11, ITGA2, ITGA2B, ITGA3, ITGA4, ITGA5, ITGA6, ITGA7, ITGA8, ITGA9, ITGAD, ITGAL, ITGAM, ITGAV, ITGB3, ITGB4, ITGB6, ITGB7, JAML, KDR, KIR2DL1, KIR2DL3, KIR3DL1, KIR3DL2, KISS1R, KIT, KLRB1, KLRC1, KLRC2, KLRC3, KLRF1, KLRF2, KLRK1, LAG3, LEPR, LGR4, LGR5, LGR6, LHCGR, LIFR, LILRA4, LILRB1, LILRB2, LPAR1, LPAR2, LPAR3, LRP5, LRP6, LRP8, LTBR, MC1R, MCHR2, MERTK, MET, MLNR, MPL, MST1R, NCR3, NECTIN1, NECTIN2, NGFR, NMBR, NMUR1, NOTCH1, NOTCH2, NOTCH3, NOTCH4, NPFFR1, NPFFR2, NPR1, NPY1R, NPY5R, NRCAM, NRP1, NRP2, NRXN3, NTRK1, NTRK2, NTRK3, NTSR1, NTSR2, OPRD1, OPRL1, OPRM1, OSMR, OXTR, PDCD1, PDGFRA, PDGFRB, PECAM1, PILRA, PLAU, PLXNA1, PLXNA2, PLXNA3, PLXNA4, PLXNB3, PLXNC1, PLXND1, PRLHR, PTH1R, PTH2R, PTPRD, PTPRF, PTPRS, PTPRZ1, PVR, QRFPR, RAMP3, RET, ROBO1, ROBO2, ROBO3, ROR1, ROR2, RXFP1, RXFP2, RXFP4, S1PR2, SCTR, SELL, SELP, SEMA4D, SHH, SIGLEC10, SSTR1, SSTR2, SSTR3, TACR1, TACR2, TACR3, TEK, TF, TFR2, TFRC, TGFB1, TGFBR1, TGFBR3, TIGIT, TNF, TNFRSF10A, TNFRSF10B, TNFRSF10C, TNFRSF10D, TNFRSF11A, TNFRSF11B, TNFRSF12A, TNFRSF13B, TNFRSF13C, TNFRSF14, TNFRSF17, TNFRSF18, TNFRSF1A, TNFRSF1B, TNFRSF21, TNFRSF25, TNFRSF4, TNFRSF6B, TNFRSF8, TNFRSF9, TNFSF15, TRHR, TYRO3, UNC5A, UNC5B, UNC5C, UNC5D, VEGFA, VIPR1, VIPR2, VLDLR, VSIR, WNT2, WNT3A, WNT5A, WNT6, XCR1
